Paper: PMC5344683
Gene lists read by software from the paper's tables and supplementary files (Rummagene). Names were converted to human gene symbols, whatever the organism studied; row order is not kept.

Column: mmc5.xlsx-Sheet1-Gene
Caption: Strikingly, nearly all genes involved in glycolysis were upregulated during nutrient downshift (Figure 1; **Table S4**)  Table S4. Analysis of Glycolytic Genes, Related to Figure 1This table includes raw data showing the changes in transcription and total RNA for glycolytic genes
Genes (13): PGK1, HK1, TPI1, HK2, SLC5A5, PFKM, PYDC1, FBP1, FBXO43, PCK1, ENO2, ENO1, PFKFB3
